Paper: PMC5915306
Source: Rummagene, which extracts columns of genes from supplementary tables. Genes are given as human symbols even where the study used another organism, and not in the table's order.

Column: v1.xml-Table_1-abbreviation
Genes (62): CTTN, HMGN2, TXNRD1, HNRNPU, MATR3, P4HB, TCP1, MTHFD1, MAPRE1, YWHAH, EIF1AD, ABHD8, CD44, CHORDC1, DYNC1H1, RTRAF, CCDC185, DARS1, PDIA4, RACGAP1, LRPPRC, IPO5, NCOR2, AGR2, CALM1, PLS3, NCEH1, HADHB, HNRNPM, PTPRQ, IMMT, HSPA4, S100A16, RAB6A, PPP2R1A, EIF2S2, AHCY, NID2, TXN, GRHPR, YWHAB, SSR4, APOB, SPTBN1, SERPINH1, GLRX3, CCDC50, CTPS1, HNRNPUL2, ATIC, TP53, PA2G4, TUFM, SRSF7, ACTR3, MYL6, PRDX5, LETM1, DDX5, SFN, ALPP, DDX39B
